Paper: PMC10838956
Gene lists read by software from the paper's tables and supplementary files (Rummagene). Names were converted to human gene symbols, whatever the organism studied; row order is not kept.

Column: mmc3.xlsx-Sheet1-ADM
Genes (104): AHCYL1, AKAP12, ALDH1A1, ANP32B, AP1S1, ASRGL1, ATP5MC1, ATP5MC3, BMPR1B, BSG, CCNG1, CCT2, CCT3, CCT6A, CDV3, CHCHD2, CKAP2, CKS2, CLDN15, CNN1, COL4A1, CRYAB, CSF1, CTSK, CXCL12, CXXC5, CYCS, DCBLD2, DMRT2, EID1, EMX2, ESM1, ETF1, FABP3, FBLN5, FILIP1L, FST, H1-2, H1-4, H2AC12, H2AC20, HNRNPA3, HNRNPU, HOXC8, HOXC9, HSP90AB1, HSPA4, HSPA8, HSPB7, HSPD1, HSPH1, IER5L, IL33R, IMPDH2, INHBA, IRX1, LIMA1, LRPPRC, LRRN4CL, MCM5, MOSPD3, MPZL1, MRPS14, MRPS28, MT-CO2, MT-ND1, MT-ND2, MT-ND4, NASP, NPM1, NUCLEOLIN, PCLAF, PLA2G7, PNN, POMP, PPP1CC, PSMD12, PTGES3, PTTG1, RASSF8, RBP4, RND3, RPS27L, RRAS2, RSPO3, SERTAD1, SLC39A10, SMC4, SPTBN1, SSB, SUZ12, SYNCRIP, TC2N, TEX2, TMED4, TMEM119, TOMM5, TPX2, TSLIG3A, TUBB4B, TWIST1, UHRF2, UNC13D, YWHAG

Column: mmc3.xlsx-Sheet1-ANXA8L1
Genes (134): ANKH, ATOX1, ATP5F1E, ATP5ME, BARX1, BMP2, CADM1, CAPG, CCBE1, CCDC80, CCL2, CD36, CD68, CHCHD10, CKB, COPS9, COX17, CREB3L1, CREG1, CSTB, CTHRC1, CTSB, CTSC, CTSD, CTSS, CXCL16, CYP27A1, DDC, DEFB4A, DKK1, DLX5, DPT, EDNRA, EFHD2, ENPP1, FABP4, FABP5, FAM20C, FNDC1, FOXS1, FTH1, FURIN, FXYD6, GJA1, GMFG, GPC1, GPX1, GREM1, GRN, HMGA1, HMGCS1, IER3, IL6, IL7R, INSC, IRX3, LCP1, LIPA, LYZ, MAP2K3, MARCKSL1, MDFI, MMP12, MMP19, MT2A, MTUS1, MYO1D, NES, NPAS2, NPC2, OMD, ORAI2, PDGFA, PDK3, PFDN4, PHLDA1, PKIB, PLAUR, PLK2, PMEPA1, POLR1F, POLR2L, PPP1R14A, PRPSAP1, PRSS23, PTK7, RAP1GDS1, RGS3, RHOC, ROMO1, RPL36, RPL36A, RPL37, RPL37A, RPL38, RPL39, RPLP2, RPS21, RPS27, RPS28, RPS29, S100A11, S100A12, S100A8, S100A9, SEC61G, SGK1, SH3KBP1, SLC25A13, SLC29A1, SLC6A6, SNX10, SORBS2, SP7, SPP1, SYTL2, TFPI2, TGFB1, THBS2, TM4SF1, TMA7, TMEM196, TMEM256, TMEM258, TMSB10, TSPAN12, TXNDC17, TYROBP, UNC5B, UQCR11, VASN, VEGFA, WNT5B, ZC3H10

Column: mmc3.xlsx-Sheet1-ARPC5
Genes (127): ACTA2, ACTG2, ADIRF, ALDH1L2, APRT, ARAF, ATF4, AVPI1, BHLHE40, CALD1, CCL3, CCL4, CCN1, CCPG1, CD74, CDC42EP5, CEBPD, CLIC4, COL14A1, COL1A1, COL1A2, COL3A1, COXFA4L2, CPNE2, CRIM1, CRIP1, CST6, CXCL2, CXCL3, CXCL5, CXCL8, DDAH2, DDIT4, DSTN, DUSP1, ECM1, EIF1, EMILIN2, ENAH, ERO1A, ETS2, F13A1, FBLN2, FBN1, FERMT2, FMOD, FOLR2, FOS, GAPDH, GARS1, GLIPR2, HTRA3, ID3, IFI27, IFI6, IGFBP4, IGFBP5, IGFBP6, ITM2B, LAMC1, LAPTM4A, LDHA, LOX, LOXL2, MAN1A1, MAP1B, MAP1LC3A, MARCHF3, MDFIC, MFAP5, MMP9, MYH10, MYH9, MYL6, MYL9, NFKBIZ, NR2F1, NR4A1, NTN4, OPTN, PALLD, PHGDH, PKDCC, PLIN2, PPDPF, PRDX4, PRRX2, PRXL2B, PSPH, PTN, PYCARD, RAB13, RABAC1, RARRES1, RCN1, RHOBTB3, RNH1, RPL15, RTN4, S100A2, SBDS, SDF4, SEPTIN11, SERPINE2, SFRP2, SFRP4, SLC2A3, SPARC, SST, TAGLN, TGFBI, TIMP3, TLN1, TMBIM6, TMEM47, TNFRSF6B, TPM1, TPM2, TPT1, TSPO, VAT1, VCL, WARS1, WWC2, YBX3, ZFP36, ZFP36L2

Column: mmc5.xlsx-species_specific_genes-Unnamed_1
Genes (865): AARS1, AARSD1, ABCF1, ABCF2, ABHD11, ABHD12, ABR, ABRACL, ACACB, ACBD3, ACO2, ACSL5, ACTN1, ACTN4, ACTR3, ADAM10, ADSL, AFDN, AFG3L2, AGFG1, AGGF1, AGPAT5, AHCTF1, AHSA1, AIF1, AIFM1, AIMP1, AMDHD2, ANKH, ANKRD13A, ANLN, ANP32B, ANP32E, ANTXR2, ANXA1, AOPEP, APC, APIP, APOA1, ARAF, ARFGEF2, ARHGDIA, ARHGEF2, ARID4A, ARL14EP, ARPC5L, ASAH1, ASNS, ASPM, ASRGL1, ATAD1, ATIC, ATP13A3, ATP1A1, ATP1B3, ATP23, ATP2A2, ATP5MC3, ATP6V0B, ATP6V0D1, ATP6V1B2, ATP6V1E1, AURKA, AURKB, AVPI1, B3GALNT2, B4GALT2, BARX1, BAZ1A, BCCIP, BIRC5, BLOC1S2, BMP2, BMP2K, BMS1, BOD1L1, BOLA3, BPNT2, BRCA2, BRI3, BTBD6, BUB1B, BUD23, BZW1, BZW2, C11orf96, C18orf21, C1QA, C1QBP, CA2, CACYBP, CADM1, CALML4, CALR, CANX, CAPG, CARS1, CCAR1, CCDC34, CCDC47, CCDC59, CCDC88A, CCDC93, CCN2, CCNA2, CCT2, CCT5, CCT6A, CD2AP, CDC20, CDC42, CDC42EP3, CDC42EP5, CDCA2, CDCA3, CDCA7L, CDCP1, CDH2, CDK9, CDPF1, CEBPZ, CENPE, CENPF, CENPH, CENPM, CENPP, CENPS, CENPW, CEP55, CEP83, CERK, CERS2, CFAP298, CFAP36, CHCHD1, CHCHD10, CHCHD3, CHD1, CHD4, CHMP3, CHORDC1, CHSY1, CIAO2A, CITED4, CKAP2, CKAP4, CKAP5, CKB, CKS2, CLINT1, CLPTM1L, CLTC, CMAS, CMC1, CMPK1, CNBP, CNIH4, COL5A1, COPB1, COPG1, COQ3, COTL1, COX14, COX16, COX17, CPT1A, CREB3L1, CSE1L, CSF1, CSK, CSNK1G2, CSNK2A2, CSPG4, CTCF, CTDSP2, CTNND1, CTSC, CTSH, CTSK, CTSS, CTTN, CUL3, CXCL6, CYB5B, CYC1, CYP51A1, CYSTM1, DAZAP1, DBF4, DBN1, DCAF8, DCTPP1, DDC, DDX10, DDX21, DDX23, DDX27, DDX31, DDX39A, DDX39B, DDX5, DEK, DHX9, DIABLO, DIAPH3, DKC1, DKKL1, DLAT, DLGAP5, DNAJB11, DNAJC21, DNAJC3, DNLZ, DNMT1, DNTTIP2, DPH7, DPP3, DUS4L, DUT, DYNC1H1, DYNC1LI1, DYNLRB1, EBNA1BP2, ECT2, EDNRA, EEF1E1, EEF1G, EFHD2, EFR3A, EFTUD2, EGLN1, EHD4, EIF1AX, EIF2B5, EIF2S1, EIF2S3B, EIF3A, EIF3B, EIF4A1, EIF4EBP1, EIF4G2, EIF5, EMC10, EMD, ENOPH1, ENPP1, EPN1, EPRS1, ESM1, ETF1, EVL, EXOSC4, EXOSC6, EZH2, EZR, FABP5, FADD, FAM114A2, FAM120A, FAM204A, FANCI, FAT1, FBL, FBLN2, FCGR1A, FDX1, FES, FGF5, FKBP11, FKBP4, FLNA, FLNC, FMN1, FMNL3, FNDC3B, FOXS1, FSAF1, FSTL3, FURIN, FYRD1, G3BP1, GARS1, GFM1, GGA2, GKAP1, GLB1, GLIPR2, GLOD4, GLRX5, GMNN, GMPS, GNB2, GNG10, GNG2, GNPDA2, GNPTAB, GOLGA4, GOT2, GPATCH4, GPC1, GPI, GREM1, GRPEL1, GSPT1, GSR, GTF2E2, GTPBP4, H2AC1, H2AZ2, H3-5, HACD2, HAPLN3, HDAC1, HDGF, HDGFL3, HEATR3, HINT2, HK1, HLTF, HMGB2, HMGCR, HMGCS1, HMMR, HNRNPAB, HNRNPD, HNRNPDL, HNRNPH3, HNRNPUL2, HRAS, HSP90AB1, HSPA14, HSPA4, HSPA5, HSPA9, HSPB7, HSPH1, HYOU1, HYPK, IARS1, ID1, IDH3A, IER5L, IFRD2, IL36A, IL6, ILF2, INPPL1, INSC, IQGAP1, IRX5, ITGA5, ITGB3, IVNS1ABP, KARS1, KCMF1, KDELR3, KIF11, KIF15, KIF23, KIF2C, KIF5B, KNL1, KNSTRN, LAMP1, LARGE1, LARP1, LAS1L, LASP1, LFNG, LGMN, LHFPL2, LIG1, LIN7C, LIPA, LMAN1, LMNB1, LMNB2, LMO7, LNPK, LONP1, LPCAT1, LPCAT4, LPGAT1, LRPPRC, LRRC59, LRRCC1, LSG1, LSM4, LYAR, MAFG, MAGT1, MAK16, MAN1A1, MANF, MANSC1, MAP2K3, MAPK6, MAPRE1, MARCHF3, MARS1, MBD2, MCM10, MCM2, MCM3, MCM4, MCM5, MCM6, MCM7, MDFI, MDFIC, ME1, MED1, MED21, MEF2A, MEOX1, MESD, METRNL, MFGE8, MGAT4B, MICU2, MIF, MIS18BP1, MISP3, MIX23, MKI67, MKKS, MKNK2, MMP12, MMP14, MMP9, MND1, MOB1B, MPP1, MPV17L2, MRPL11, MRPL35, MRPL38, MRPL39, MRPL46, MRPL52, MRPL53, MRPL58, MRPL9, MRPS14, MRPS23, MRPS26, MRPS5, MRTO4, MSMO1, MSN, MSR1, MT-ND2, MTA1, MTHFD1L, MTRF1L, MTUS1, MYBL2, MYCBP, MYH10, MYO1D, MYO5A, MZT1, NAA15, NAA20, NARS1, NASP, NAT10, NCALD, NCAPD2, NCAPG, NCOR2, NDRG1, NDUFA8, NDUFAB1, NEDD1, NEDD4L, NES, NEXN, NIFK, NKAIN1, NME2, NMNAT1, NOL11, NOL8, NOLC1, NOP14, NOP2, NOP56, NOP58, NPAS2, NRAS, NRM, NT5DC2, NTAN1, NUDT3, NUF2, NUP188, NUP205, NUP88, NUSAP1, NXN, NXT1, OMD, ORAI2, OSTF1, OSTM1, P4HA2, PA2G4, PABPC4, PACSIN2, PAFAH1B1, PAICS, PAK1IP1, PAK2, PARP1, PBDC1, PBK, PCDHGC3, PCK2, PCMT1, PCNA, PCOLCE2, PDCD10, PDCD11, PDCD6, PDCL3, PDK3, PEDS1, PFDN2, PFDN6, PGAM5, PGK1, PGP, PHAX, PHC2, PHF5A, PHGDH, PI4K2B, PICALM, PIGK, PIMREG, PINX1, PITPNB, PKIB, PLAUR, PLBD2, PLEC, PLIN2, PLK1, PLK2, PLOD3, PMEPA1, PNN, PNO1, PNPO, PNRC2, POLA1, POLB, POLE3, POLR1F, POLR2D, POLR3K, POR, PPAT, PPID, PPME1, PPP1R14A, PPP1R14B, PPP1R35, PRC1, PRKAR1A, PRMT1, PRMT3, PRPF40A, PRPF8, PRR5, PRRC2A, PRRC2C, PRRX2, PRXL2B, PRXL2C, PSAT1, PSIP1, PSMA6, PSMB2, PSMB4, PSMC1, PSMD1, PSMD12, PSMD14, PSMD2, PSMD3, PSMD7, PSMG1, PSMG3, PSMG4, PSPH, PTBP1, PTGES3, PTK7, PTMS, PTPMT1, PTPN11, PTRH2, PTTG1IP2, PYCR1, PYCR3, PYGL, QDPR, RAB12, RAB14, RAB5IF, RABL6, RAC1, RACGAP1, RAD18, RAD50, RAD51AP1, RALB, RANBP1, RAP1GDS1, RAP2B, RAP2C, RASA1, RASAL2, RBBP4, RBBP7, RBBP8, RBM18, RBM27, RBM45, RBP4, RCC2, REEP4, RFC2, RFC3, RGS3, RHOQ, RING1, RNASE6, RNASEH2A, RNF10, RNF126, ROCK1, ROCK2, RPA3, RPN1, RPS6KB1, RRAS2, RRM1, RRM2, RRP15, RRP1B, RRS1, RUVBL1, RWDD4, S100A14, S100A2, S100A4, SACM1L, SAE1, SAFB2, SAP30, SDC1, SDF2, SDF2L1, SDHA, SDHB, SEC11C, SEC61A1, SEH1L, SEL1L, SEPTIN5, SEPTIN9, SERPINE1, SERPINH1, SERTAD2, SF3A3, SF3B3, SGMS1, SH3BGR, SHMT2, SHTN1, SKA1, SKA3, SLC11A1, SLC1A5, SLC25A13, SLC25A24, SLC29A1, SLC31A1, SLC35B1, SLC7A5, SLTM, SMAD5, SMARCA4, SMARCA5, SMARCB1, SMARCC1, SMARCE1, SMC1A, SMC2, SMC3, SMC4, SMC6, SMIM13, SMOC1, SMPD4, SNRNP200, SNRNP25, SNRPA1, SNRPB, SNRPD3, SNX10, SNX4, SPC24, SPDL1, SPEN, SPP1, SPRING1, SPTLC2, SPTSSA, SRFBP1, SRP19, SRPRA, SRPRB, SRRM1, SRRT, SRSF1, SRSF6, SRSF7, SSR3, SSRP1, STEEP1, STT3A, STX2, SUCLG1, SUCLG2, SUDS3, SURF4, SUZ12, SVBP, SWAP70, SYNCRIP, SYTL2, TAF10, TAF2, TALDO1, TAP2, TARS1, TBC1D1, TBCE, TCERG1, TCIM, TCP1, TDG, TEX261, TEX30, TFB2M, TFDP1, TFPI2, TIMM10, TIMM23B, TM9SF3, TMED4, TMEM120A, TMEM158, TMEM214, TMEM47, TMEM65, TNC, TOMM40, TOMM70, TOP2A, TOR3A, TPRG1L, TPX2, TRAPPC5, TRIM28, TRIP13, TRMT6, TSFM, TSPAN12, TSPAN17, TSR1, TTC4, TTF2, TTLL12, TUBB4B, TUBB6, TWIST1, TXNDC12, TXNDC5, TXNRD1, UBA2, UBAC1, UBAP2, UBE2C, UBE2L5, UBE2M, UBE2Q1, UBE2V1, UBFD1, UBL3, UCHL5, UHRF1, UNC5B, UQCC4, URI1, USP1, USP12, USP14, USP15, USP39, USP7, UTP20, UTP3, VARS1, VASN, VASP, VBP1, VCP, VDAC1, VDAC2, VEGFA, VEGFC, VLDLR, VPS26A, VPS36, VRK1, VSIG10L, WARS1, WBP2, WBP4, WDHD1, WDR12, WDR43, WDR5, WDR55, WDR75, WDR76, WDR83OS, WNT5B, WRNIP1, WWC2, XTBD1, YARS1, YBX3, YWHAB, YWHAG, YWHAH, ZBTB7A, ZC3H10, ZC3H14, ZFP91, ZMIZ1, ZMYND11, ZMYND8, ZNF326, ZNF638, ZNF706, ZNRF1, ZNRF2, ZPR1, ZYX

Column: mmc5.xlsx-species_specific_genes-Unnamed_5
Genes (763): A1BG, A4GALT, AAK1, AAMDC, ABHD14B, ABI2, ACAP2, ACOT13, ACTA2, ADAMTS6, ADAR, ADD3, ADH5, ADI1, ADM, AIG1, AIP, AKAP12, ALCAM, ALKBH7, ANAPC16, ANGPT1, ANKRD28, ANPEP, ANTXR1, ANXA11, AP2A1, AP2S1, APLP2, APMAP, APOE, ARHGAP22, ARID5B, ARL16, ARL2BP, ARL6IP4, ARL6IP5, ARMCX1, ARMCX2, ARMCX3, ARMCX6, ASL, ASPH, ASS1, ATM, ATP5MC2, ATP5PO, ATRAID, ATXN10, AURKAIP1, BAALC, BABAM2, BAD, BASP1, BCKDK, BEX3, BICC1, BLVRB, BMERB1, BNC2, BNIP3, BORCS7, BRINP1, BRK1, C14orf119, C1GALT1, C1RL, C1orf122, C1orf21, C1orf54, CA12, CALD1, CAMLG, CAMTA1, CAPZB, CARHSP1, CAV1, CAV2, CAVIN1, CAVIN3, CBR3, CBX6, CCBE1, CCDC66, CCDC92, CCN5, CCNI, CD151, CD248, CD320, CD74, CDH11, CDK5RAP2, CELF1, CEP63, CERCAM, CETN2, CFAP410, CFD, CFL2, CHI3L1, CHL1, CHLSN, CHMP2A, CHURC1, CIAO1, CIB1, CIRBP, CIRSR, CISD3, CKLF, CLDN11, CLEC11A, CLMP, CLPP, CMTM8, CNN2, CNPY2, COA4, COL12A1, COL6A2, COL6A3, COL8A1, COLEC12, COMT, COPRS, COPS7A, COPZ2, CORO1B, COX20, COX7A1, CTBS, CTNNAL1, CTSA, CTSB, CUTA, CXCL12, CYB5D2, CYB5R3, CYBA, CYBRD1, CYP1B1, DALRD3, DCTD, DDAH2, DDIT4L, DDR2, DECR1, DEF8, DENND2B, DEPP1, DHRS3, DNAJC15, DNAJC30, DNAJC4, DPP7, DRAP1, DSEL, DTWD1, DUSP6, DYNC2I1, ECH1, EDF1, EDIL3, EEF1D, EEF2, EFEMP1, EFEMP2, EGFL7, EIF2AK1, EIF2AK4, EIF3E, EIF3F, EIF3H, EIF3L, ELP6, EMC4, EMILIN1, EMP2, EMX2, ENAH, ENDOV, ENG, ENPP2, ENSA, EPHX1, EPS8, EPSTI1, ERCC1, ERG28, ERGIC3, ERP29, ESD, EVA1B, EXT1, EXTL2, FAAP20, FADS1, FAH, FAM20A, FAM229B, FAM3C, FAP, FBXO17, FBXO32, FBXO7, FBXW5, FDFT1, FEZ1, FEZ2, FGF7, FHL1, FHL2, FIBP, FKBP10, FLOT1, FLYWCH2, FMO3, FN1, FOXP1, FUCA2, GADD45GIP1, GALNT5, GAMT, GAS6, GDF5, GDI2, GGT5, GIPC1, GLIPR1, GLT8D1, GLT8D2, GMDS, GNG11, GNG12, GOLIM4, GOLM1, GPAA1, GRHPR, GRN, GSTK1, GSTM3, GSTZ1, GTF2H5, GTF2I, GTF3A, GUK1, GYPC, H2AC20, H2AJ, HAS2, HAUS1, HAX1, HEBP2, HIF1A, HLA-DMA, HLA-DRA, HMGA1, HMGA2, HNMT, HNRNPA0, HOMER3, HOXA10, HOXB2, HOXB7, HPS1, HSD17B10, HSPB6, HTRA2, IAH1, IFI35, IFI44, IFI44L, IFNAR1, IFNGR2, IFT22, IFT25, IFT43, IFT52, IFT57, IGF2BP2, IGFBP2, IGFBP3, IGFBP4, IL13RA1, IL1R1, IL6ST, IL7, INAFM1, INSIG1, IP6K2, IRF9, IRS1, ISCA2, ISG15, ITGA11, ITGAE, ITGBL1, JOSD2, JTB, KATNBL1, KCNMA1, KCTD12, KDM5B, KITLG, KLF3, KPNA6, KRT10, LAGE3, LAMA4, LAPTM4B, LARP6, LAYN, LEPR, LEPROT, LETMD1, LGALS1, LGALS3BP, LHFPL6, LIMA1, LMOD1, LPIN1, LPP, LRMDA, LRP1, LRP10, LSM10, LTAP1, LTBP1, LTBP2, LY6E, LYRM1, MAD2L2, MAGED2, MALSU1, MAP1B, MAP3K13, MAP3K20, MAP4, MAP4K4, MAP4K5, MAPK3, MARCHF6, MARCKS, MARCKSL1, MCRIP1, MCTS1, MEAF6, MED8, MEST, METTL26, METTL9, MGMT, MGST1, MGST3, MICOS10, MIMS2, MINDY2, MME, MORF4L1, MPG, MPST, MRC2, MRPL24, MRPL32, MRPL36, MRPL51, MRPS18B, MRPS21, MRPS34, MSRB2, MTIF3, MVP, MXRA8, MYDGF, MYG1, MYL12B, MYL6B, MYL9, MYLK, N4BP2L2, NAA10, NAA38, NABP1, NAT14, NBDY, NBEAL1, NDN, NDUFA11, NDUFA13, NDUFAF2, NDUFAF3, NDUFS5, NECTIN2, NEGR1, NEK6, NFATC4, NFIC, NFKBIL1, NHLRC3, NHP2, NIBAN2, NICOL1, NME3, NME4, NMRAL1, NMRK1, NOP10, NOP53, NOSIP, NPR3, NQO1, NQO2, NRBF2, NRP1, NRP2, NSL1, NT5C3B, NT5E, NTM, NUCB1, NUCB2, NUDCD2, NUDT2, NUDT22, NUDT5, NUMA1, OAZ2, OCIAD2, ODF2L, OFD1, OGA, OGFOD3, OLFML3, ORMDL1, OS9, OSBPL8, OSMR, OST4, OXA1L, OXLD1, PANK2, PAPPA, PARK7, PCBD1, PCBP1, PCDH18, PCSK7, PDE4DIP, PDE5A, PDE7B, PDGFC, PDGFRA, PDGFRB, PDLIM2, PET100, PFDN5, PFN2, PGF, PGLS, PGRMC1, PHF14, PHLDA2, PHLDA3, PHPT1, PHYKPL, PIGT, PJA2, PKIG, PLD3, PLEKHA5, PLEKHJ1, PLIN3, PLPP3, PLXND1, PMM1, PMVK, PNKD, PODNL1, POLD2, POLE4, POLR2I, POLR2L, PON2, POPDC3, PPCS, PPIE, PPP2R3C, PQBP1, PRAF2, PRCP, PRDX5, PRKDC, PRKRA, PRMT2, PRRC2B, PSD3, PSMB8, PSMB9, PSME1, PSMF1, PSMG2, PTGES, PTGES2, PTGFR, PTGR1, PTPN14, PTRH1, PTRHD1, PTX3, PXDN, PYCARD, PYM1, QARS1, QPRT, QSOX1, RAB13, RAB27B, RAB31, RAB34, RAB4A, RBCK1, RBM43, RBMS1, RBX1, RDH11, RER1, REV3L, RGS10, RHOBTB3, RHOC, RHOD, RIN1, RNF114, RNF115, RNF141, RNF24, RNPEP, RO60, RPAIN, RPL15, RPL30, RPL36A, RRAS, RTF2, RTN4, S100A13, S100A16, SAP30BP, SAR1A, SARAF, SAT2, SCRN2, SDCCAG8, SDR39U1, SEC22B, SEC22C, SELENOM, SELENOP, SEPTIN11, SERPINE2, SETD5, SFRP4, SGCB, SH3BGRL, SH3BGRL3, SH3BP5, SH3D19, SHARPIN, SHFL, SIGIRR, SIL1, SIVA1, SIX1, SKIC3, SLC14A1, SLC16A3, SLC16A4, SLC1A3, SLC25A1, SLC25A36, SLC25A37, SLIT3, SMAGP, SMARCA1, SMIM10L1, SMIM26, SMIM3, SMIM30, SMPD1, SMUG1, SNAI2, SNAP25, SNAP29, SNAPIN, SNCG, SNED1, SNRNP70, SNU13, SNX5, SNX7, SORBS2, SORBS3, SOX4, SPAG16, SPAG7, SPATC1L, SPG21, SPOCD1, SPOCK1, SPRY1, SRGAP1, SRGN, SRI, SRP14, SRP9, SRPX, SRSF11, SSBP1, SSPN, STAT2, STAT3, STAU1, STC2, STEAP2, STEAP4, STING1, STK17B, STMN1, STMN2, STUB1, STXBP5, SUGCT, SULF1, SUMF2, SUMO1, SUMO3, SVIL, SYF2, TADA3, TAF12, TAGLN, TANK, TATDN1, TBCA, TBCB, TCAF1, TCEA2, TCEAL1, TCF25, TEAD1, TFPI, TGFB1I1, TGFBI, TGFBR2, TGM2, THBS1, THBS2, THOC7, THY1, TIMM17A, TIMMDC1, TLCD5, TLN2, TM2D3, TMEM123, TMEM126B, TMEM141, TMEM14A, TMEM179B, TMEM18, TMEM203, TMEM205, TMEM219, TMEM42, TMEM50A, TMEM54, TMEM80, TMEM98, TMUB1, TNFRSF11B, TNFRSF19, TNFRSF1A, TNRC6B, TPBG, TPD52L1, TPGS2, TPM2, TPST1, TRAM1, TRAPPC1, TRAPPC2L, TRAPPC3, TRIM13, TRIM44, TRIP6, TRIR, TSEN34, TSPAN4, TTC3, TUBB, TUFM, TUSC3, TXN2, TXNIP, UBE2D1, UBE2E3, UBE2H, UBE2L6, UBE2R2, UBXN1, UBXN6, UGCG, UPF3A, UQCC3, UROD, UROS, UXT, VAMP2, VAMP5, VCAN, VGLL3, VGLL4, VKORC1, VMO1, VPS28, VPS51, VSIR, WASF2, WASF3, WASHC3, WDR13, WDR45, WDR54, WIPI1, WNT5A, WWTR1, XBP1, XRCC5, XRCC6, YIF1A, YIPF2, YIPF3, YTHDF2, YWHAQ, ZDHHC12, ZDHHC24, ZFHX4, ZKSCAN1, ZMAT3, ZMYM4, ZNF207, ZNF22, ZNF226, ZNF32, ZNF428, ZNF503, ZNF580, ZNF688, ZNF791, ZNHIT1, ZNHIT3, ZSWIM7

Column: mmc5.xlsx-species_specific_genes-Unnamed_10
Genes (165): ACKR3, ADRB2, ALOX5AP, ANGPTL1, APOD, AQP1, ARF5, ARHGDIB, ARL4A, ARPP19, ASPN, ATF3, BAIAP2, BGN, BHLHE40, BTG1, BTG2, C3, CCL11, CCL19, CCNL1, CD34, CD37, CD52, CD81, CDKN1A, CEBPB, CEBPD, CELF2, CHAD, CHKA, CILP2, CLEC3B, CLK1, COL15A1, COL3A1, COL4A1, COL5A3, COMP, CORO1A, COXFA4L2, CRIP1, CSRNP1, CXCL14, CYGB, DCN, DNAJB1, DNAJB9, DUSP1, EBF1, ECM1, ECRG4, EGR1, ELN, ENTPD2, FGL2, FOS, FOSB, FXYD1, GADD45B, GADD45G, GEM, GFPT2, GLS, GM2A, GNA13, GNAS, GPC3, GPX1, GPX3, GSN, HAS1, HBEGF, HIVEP2, HK2, HMCN2, HSPG2, HTRA3, ID3, IER2, IER5, IFRD1, IGF1, ITIH5, JUN, JUNB, JUND, KAZALD1, KDM6B, KERA, KIAA0040, KLF13, KLF2, KLF9, LCN2, LPL, LSP1, LST1, LTBP4, LTF, MAFF, MFAP4, MFAP5, MT-ATP8, MYOC, NBL1, NFIA, NFKBIA, NFKBIZ, NPDC1, NR4A1, NR4A2, NR4A3, OAF, PAM, PDPN, PGLYRP1, PIM1, PLAC8, PLAC9, PPP1R15A, PRELP, PRG4, RAMP1, RARRES2, RGCC, RHOJ, RNASE4, RPGRIP1, S100A1, S100A8, SCN1B, SDC4, SELENOK, SELENOW, SERPINF1, SETSIP, SFR1, SFRP2, SGK1, SLPI, SMOC2, SOCS1, SOCS3, SOD3, SOX9, SPARCL1, SPRY2, SSC5D, SUPT4H1, THBS4, TIMP2, TMEM234, TNFAIP6, TNMD, TNXB, TOB1, TPPP3, TRA2B, TRIB1, TSC22D3, TSHZ2, TUBB2A, UBB, ZFP36

Column: mmc5.xlsx-species_common_genes-ANGPTL2
Genes (296): AAMP, ABHD2, ACTB, ADAMTS2, ADIPOR1, ANTKMT, APP, ARIH1, ARL1, ARL8B, ASAP1, ATG101, ATP2B1, ATP5PD, ATP6AP1, AXL, BAG1, BCAS2, BCL10, BIRC6, BMP1, BRD9, C1D, C5orf15, C6orf62, CALM2, CBFB, CCND3, CCNL2, CDC50A, CDH13, CDK2AP2, CDKN2D, CETN3, CFAP20, CFLAR, CGGBP1, CHCHD7, CHRAC1, CHST12, CITED2, CLTB, COL16A1, COL1A2, COX4I1, CREBBP, CRK, CRYAB, CSNK1D, CTBP1, CYRIB, CYTH2, DAP, DAZAP2, DCTN4, DCUN1D5, DDRGK1, DENND4A, DERL1, DHX15, DPM3, DPYSL2, DPYSL3, DUSP11, DYNLL2, ECM2, ELAVL1, ELF1, ELF2, ELOF1, EMB, EMP3, ERF, ERI3, ERP44, ERRFI1, FAM174A, FAR1, FBXO11, FGFR1OP2, FKBP7, FKBP9, FMC1, FNDC1, FNIP1, FOXN3, FRMD6, GABARAPL1, GADD45A, GATAD1, GLMP, GLTP, GMFG, GNL3, GOLPH3, GOLT1B, GPS2, GPX7, GSK3B, HEXIM1, HMOX1, HTRA1, IFNAR2, IFNGR1, IFT20, ILKAP, ING2, IRF2BP2, IST1, ITGAV, ITGB5, JMJD1C, KRAS, LAMB2, LAMP2, LBR, LOX, LOXL2, LRRC8A, LTBP3, MACROH2A1, MAP1LC3A, MAP7D1, MAPKAPK2, MARF1, MBNL1, MDM2, MGAT2, MRPL48, MRPS18A, MRPS28, MT-CO1, MT-CO3, MT-ND1, MXD4, MYD88, NAA50, NABP2, NAPA, NAXE, NCOA3, NDEL1, NDUFA6, NDUFB1, NDUFV3, NKTR, NMT1, NREP, NSMCE4A, NUDCD3, NUDT21, NUFIP2, NUP98, OLFML2B, P3H3, P3H4, PAIP2, PAXX, PDAP1, PDCD4, PDGFRL, PHIP, PIEZO1, PIK3R1, PIM3, PKD2, PLAGL1, PLOD1, PMP22, POLR1H, POLR2C, PPIC, PPP1CB, PRKCA, PRP4K, PSAP, PSENEN, PTOV1, PURA, PXDC1, QKI, R3HDM4, RAB24, RAB5A, RAB6A, RALY, RASSF1, RBBP6, RBM39, RBM42, RCN3, REEP3, REEP5, RELA, RHOG, RILPL2, RIOK3, RIPK1, ROMO1, RPL23, RPL27, RPL32, RPL8, RPS11, RPS17, RPS21, RPS28, RPS5, RPS9, RRP1, RSRC2, RXYLT1, SBNO1, SDC2, SDF4, SELENOF, SELENOS, SEMA3C, SFXN3, SIRT2, SLAIN2, SLBP, SLC38A2, SLC6A6, SMARCA2, SMDT1, SMG1, SMIM11, SMNDC1, SNTB2, SOD2, SP3, SPTAN1, SPTBN1, SQSTM1, SRA1, SRSF3, SRSF5, STX7, SUPT5H, SYPL1, SYS1, TAPBP, TCF7L2, TENT5A, TEX264, TGFB1, TGIF1, TIMP3, TLE5, TM9SF2, TMBIM1, TMED10, TMED3, TMEM11, TMEM223, TMEM43, TMF1, TNRC6A, TOB2, TOP1, TOR1AIP1, TP53I13, TPD52L2, TRA2A, TRAPPC4, TRAPPC6B, TRPS1, TSC22D2, TSC22D4, TSPAN31, TXNDC15, U2AF2, UAP1, UBE2E1, UBE2F, UBE2J1, UBE2J2, UBE2W, UBE3A, UGDH, UNC50, USE1, USF2, USP9X, VMA21, WAC, WDR26, WNK1, YIF1B, YME1L1, ZFAND5, ZFHX3, ZFP36L1, ZFP36L2, ZNF622

Column: mmc5.xlsx-species_common_genes-GJA1
Genes (1126): ABCE1, ABRAXAS1, ACAA2, ACADVL, ACAT1, ACBD3, ACIN1, ACO1, ACSL3, ACSL4, ACTA2, ACTG1, ACTN1, ACTN4, ACTR1A, ADAM12, ADAM9, ADD1, ADD3, ADH5, ADI1, ADISSP, ADSL, ADSS2, AFAP1, AFF4, AGTRAP, AHCYL1, AHI1, AIMP1, AKAP9, AKIP1, ALCAM, ALDH7A1, ALKBH7, AMZ2, ANAPC15, ANAPC16, ANKIB1, ANKRD11, ANP32B, ANXA1, ANXA5, ANXA6, AP1S1, AP2S1, AP3B1, AP3D1, APEX1, APH1A, APPL1, APRT, ARB2A, ARCN1, ARF3, ARFGAP3, ARGLU1, ARHGAP35, ARHGAP5, ARHGDIA, ARL14EP, ARL2, ARL3, ARL6IP4, ARLN, ARMCX3, ARPC1A, ARPC5, ASH1L, ASPH, ATG12, ATG3, ATP5F1A, ATP5F1C, ATP5MC3, ATP5PF, ATP6V1G1, ATPAF1, ATRX, ATXN2, AUP1, AURKAIP1, AZI2, B9D1, BAG2, BANF1, BASP1, BAX, BAZ1B, BBLN, BBX, BCAP31, BCL7C, BCLAF1, BDH2, BDP1, BID, BLOC1S2, BLOC1S6, BPTF, BRK1, BRMS1, BSG, BUB3, BUD23, BUD31, BZW1, C11orf58, C1QBP, C1orf35, C5orf24, C6orf120, C9orf78, CACYBP, CALCOCO2, CALD1, CALM3, CALR, CALU, CAMLG, CAND1, CANX, CAPN2, CAPNS1, CAPRIN1, CAPZA2, CAST, CAT, CAV1, CBR4, CBX5, CCDC167, CCDC25, CCDC47, CCDC50, CCDC80, CCDC88A, CCDC90B, CCDC91, CCN1, CCN2, CCND1, CCNK, CCPG1, CCT2, CCT3, CCT4, CCT6A, CCT7, CD151, CD2BP2, CD44, CDC123, CDC27, CDC37, CDC42EP1, CDC42EP3, CDH11, CEP170, CEP350, CEP57, CFAP36, CFAP97, CHCHD1, CHCHD10, CHCHD5, CHD9, CHID1, CHMP2A, CHMP2B, CHMP3, CHMP5, CIAO2B, CIB1, CKAP4, CLIC1, CLIC4, CLINT1, CLIP1, CLMP, CLTA, CLTC, CMAS, CMBL, CMC1, CMTM6, CNBP, CNIH1, CNIH4, CNN2, CNOT7, COA3, COA4, COA5, COL8A1, COMMD3, COMMD4, COMMD7, COMMD9, COPA, COPB1, COPB2, COPE, COPRS, COPS3, COPS4, COPS5, COPS6, COPZ1, CORO1C, COTL1, COX14, COX5A, COX7A2L, CPNE3, CRELD2, CRIPT, CSDE1, CSNK2B, CSRP1, CTBP2, CTDNEP1, CTHRC1, CTNNA1, CTNNAL1, CTNNB1, CTSA, CTSC, CTSD, CTTN, CTTNBP2NL, CUEDC2, CWC15, CWC27, CXCL16, CXCL6, CXXC5, CYB5B, CYC1, CYP20A1, CYSTM1, CZIB, DAB2, DARS1, DBI, DBN1, DCBLD2, DCTN2, DCTN3, DDOST, DDX1, DDX17, DDX24, DDX27, DDX42, DDX46, DEK, DENND10, DERA, DERL2, DESI2, DGUOK, DHX29, DHX36, DHX9, DIS3, DLD, DNAJC1, DNAJC7, DNASE2, DNM1L, DNMT1, DNPEP, DNPH1, DPM1, DPP7, DPY30, DRAP1, DSE, DSTN, DTD1, DTWD1, DTYMK, DUT, DYNC1H1, DYNC1LI2, DYNLT3, ECHDC1, ECHS1, EDF1, EEA1, EEF1D, EEF1E1, EFHD2, EHBP1, EIF1AX, EIF1B, EIF2A, EIF2AK2, EIF2AK4, EIF2S1, EIF3A, EIF3D, EIF3E, EIF3G, EIF3I, EIF3K, EIF3L, EIF4B, EIF4EBP1, EIF4G2, EIF4H, EIF5, ELK3, ELL2, ELOC, EMC3, EMC4, EMC6, EML4, ENAH, ENC1, ENDOD1, ENY2, EPAS1, EPB41L2, EPDR1, EPRS1, ERCC1, ERGIC2, ERLEC1, ETHE1, FABP5, FAHD1, FAM120A, FAM162A, FAM174C, FAM204A, FAM20C, FAM50A, FASTK, FBL, FBLIM1, FBN1, FBXO9, FDPS, FDX2, FERMT2, FGF7, FHL2, FHL3, FIBP, FIS1, FKBP11, FKBP3, FLNA, FLYWCH2, FN1, FNBP4, FSCN1, FUOM, FUS, FXR1, FXYD5, FYTTD1, G3BP2, G6PC3, GABARAPL2, GADD45GIP1, GALK1, GALNT1, GALNT2, GANAB, GARS1, GATD3, GCC2, GEMIN6, GET3, GFER, GGCT, GGNBP2, GHITM, GIGYF2, GLG1, GOLGA4, GOLGB1, GOLM2, GOPC, GOSR1, GPAA1, GPANK1, GPX4, GPX8, GRB2, GRSF1, GSPT1, GSTK1, GTF2A2, GTF2E2, GTF2F1, GUK1, H1-2, H1-4, H2AZ2, HADHA, HADHB, HARS1, HBS1L, HCFC1R1, HDAC2, HDDC2, HDLBP, HEBP2, HECTD1, HIF1A, HIKESHI, HLA-DRA, HLTF, HMGA1, HMGN1, HMGXB4, HNRNPA1, HNRNPA3, HNRNPD, HNRNPDL, HNRNPH2, HNRNPH3, HNRNPK, HNRNPR, HNRNPU, HOOK3, HP1BP3, HSD17B12, HSP90B1, HSPA9, HSPB1, IARS1, IARS2, IBTK, IDH1, IDH2, IDI1, IFT57, IK, IKBIP, ILF2, ILF3, ILK, IMMT, IMP4, INHBA, INTS10, INTS11, IPO5, IPO7, IRX3, ITGB1, ITGB1BP1, ITPA, JAK1, JOSD2, KANK2, KARS1, KDELR1, KDELR2, KDELR3, KEAP1, KGD4, KHDRBS1, KIAA1143, KIDINS220, KIF2A, KIF5B, KMT2E, KPNB1, KRR1, KTN1, LAMB1, LAMC1, LAMTOR2, LAMTOR4, LAP3, LARP6, LARS1, LASP1, LGALS3, LGALS3BP, LIMA1, LIMS1, LMAN1, LMAN2, LMO7, LRPAP1, LRPPRC, LRRC41, LRRC59, LRRFIP2, LSM1, LSM12, LSM14A, LSM2, LSM3, LSM5, LSM7, LSM8, LTAP1, LTBP2, LUC7L3, LUZP1, LXN, LY96, LYRM4, MACF1, MAGED2, MAP1A, MAP1B, MAP4, MAPKAP1, MARCHF7, MARCKS, MARK3, MCRIP2, MCUB, MDH1, MDH2, MED19, MED29, MED4, MESD, METAP2, METTL26, METTL5, METTL9, MGST3, MIA3, MICOS13, MICU1, MIER1, MIS18BP1, MLEC, MLF2, MMADHC, MMP2, MNAT1, MOCS2, MORN2, MPC2, MPG, MPHOSPH8, MPV17, MPZL1, MRAS, MRC2, MRPL11, MRPL12, MRPL13, MRPL16, MRPL18, MRPL19, MRPL20, MRPL21, MRPL22, MRPL27, MRPL28, MRPL3, MRPL34, MRPL37, MRPL40, MRPL41, MRPL43, MRPL44, MRPL45, MRPL47, MRPL50, MRPL51, MRPL54, MRPL55, MRPL57, MRPL9, MRPS10, MRPS11, MRPS12, MRPS15, MRPS2, MRPS22, MRPS23, MRPS25, MRPS26, MRPS27, MRPS33, MRPS6, MRPS7, MSH6, MSRB3, MT-CO2, MT-CYB, MT-ND3, MT-ND4, MT-ND5, MTCH2, MTG1, MTPN, MTRFR, MTX1, MYDGF, MYH10, MYH9, MYL9, MYO10, MYO1B, MYOF, NAA10, NAA20, NACA, NAE1, NANS, NAP1L4, NBN, NCBP2, NCBP3, NCOA4, NCOR1, NDUFA10, NDUFA11, NDUFA8, NDUFAB1, NDUFAF3, NDUFAF8, NDUFB10, NDUFB3, NDUFB5, NDUFB7, NDUFC2, NDUFS1, NDUFS2, NDUFS3, NDUFS4, NDUFS5, NDUFS6, NDUFS7, NDUFS8, NDUFV1, NDUFV2, NEK6, NELFE, NEMF, NEXN, NFE2L2, NFIC, NFU1, NHP2, NIFK, NME1, NOB1, NOL7, NONO, NPC2, NPEPPS, NPM3, NRDC, NSFL1C, NSMCE1, NSRP1, NT5C, NT5C3B, NT5E, NTMT1, NTPCR, NUB1, NUCB2, NUCKS1, NUDC, NUDT1, NUDT2, NUTF2, OARD1, OCIAD1, OPTN, ORAI2, ORMDL2, OSBPL8, P4HA1, P4HB, PA2G4, PABPC4, PAFAH1B2, PAFAH1B3, PAK2, PALLD, PARK7, PARL, PARP1, PARP14, PARVA, PAWR, PCBP2, PCLAF, PCM1, PCMT1, PCNP, PCYOX1, PDCD10, PDCD5, PDE5A, PDHB, PDIA3, PDIA4, PDLIM4, PDLIM5, PDXK, PDZD11, PEA15, PEPD, PFDN2, PFKL, PFN2, PGD, PGK1, PGM1, PGM3, PGRMC2, PHAX, PHB1, PHB2, PHF20, PHF20L1, PHF3, PHPT1, PIN4, PKM, PLAU, PLEKHA5, PLEKHO1, PLIN2, PLIN3, PLOD2, PLS3, PMPCB, PNISR, PNN, PNRC2, POLDIP2, POLR2B, POLR2E, POLR2F, POLR2G, POLR2H, POLR2I, POLR2K, POLR2L, POMP, POP7, PPA1, PPA2, PPFIBP1, PPHLN1, PPIB, PPIG, PPIP5K2, PPM1G, PPP1R12A, PPP1R14B, PPP4C, PRCC, PRDX2, PRDX3, PRDX4, PRDX5, PRELID1, PRKAR1A, PRKAR2A, PRKCSH, PRMT1, PRPF31, PRPF40A, PRPF6, PRPF8, PRRC2C, PRRX1, PRSS23, PSMA1, PSMA4, PSMA5, PSMA7, PSMB1, PSMB2, PSMB3, PSMB5, PSMB6, PSMB7, PSMB8, PSMC1, PSMC2, PSMC3, PSMC5, PSMD1, PSMD12, PSMD13, PSMD14, PSMD2, PSMD4, PSMD7, PSMD8, PSMD9, PSME1, PSMG1, PSMG2, PSMG3, PTGES3, PTP4A2, PTPMT1, PTPN11, PTPN12, PWP1, PYCR1, QDPR, RAB10, RAB13, RAB1A, RAB2A, RAB34, RAB5C, RABAC1, RABEP1, RAD21, RAD23A, RAI14, RALA, RALB, RALGPS2, RANBP1, RARS1, RBBP7, RBFOX2, RBM25, RBM26, RBM4, RCN1, RCN2, REXO2, RFC1, RFXANK, RGS3, RHOA, RHOBTB3, RHOC, RIF1, RNASEH1, RNASEH2C, RND3, RNH1, RNMT, RPA3, RPN2, RPP25L, RPP30, RPS19BP1, RRAS, RRAS2, RSF1, RSL1D1, RSL24D1, RSU1, RTF1, RTF2, RTN3, RTN4, RTRAF, RUNX2, RUVBL1, RUVBL2, RWDD1, RWDD4, S100A16, SACS, SARS1, SBDS, SCAF11, SCARB2, SCFD1, SCP2, SDAD1, SDF2L1, SDHD, SEC11A, SEC13, SEC31A, SEC61A1, SEC63, SEL1L, SELENOT, SEPTIN11, SEPTIN7, SEPTIN9, SERBP1, SETX, SF3B1, SF3B2, SF3B5, SH3GLB1, SH3KBP1, SHC1, SHISA4, SHMT2, SLC25A11, SLC25A26, SLC25A3, SLC25A39, SLC25A5, SLC39A10, SLC39A6, SLC4A7, SLTM, SLX9, SMAD5, SMAP1, SMAP2, SMARCA4, SMARCA5, SMARCB1, SMARCC1, SMARCC2, SMARCE1, SMC3, SMC5, SMIM7, SMS, SND1, SNF8, SNRNP200, SNRNP25, SNRPA, SNRPB2, SNRPC, SNRPD2, SNRPD3, SNRPN, SNW1, SNX17, SNX2, SNX3, SNX9, SPAG7, SPAG9, SPART, SPATS2L, SPCS2, SPPL2A, SPTLC1, SQLE, SRGAP1, SRI, SRP14, SRP72, SRRM1, SRRM2, SRSF4, SSB, SSBP1, SSNA1, SSR2, SSR3, SSR4, SSRP1, STAG2, STAMBP, STAT1, STAU1, STMP1, STOML2, STRAP, STRN3, STX8, SUB1, SUCLG1, SUCLG2, SUGT1, SUMO2, SUPT16H, SUZ12, SYAP1, TACC1, TALDO1, TARS1, TAX1BP1, TAX1BP3, TBCB, TBL1XR1, TCEA1, TCP1, TERF1, TERF2IP, TGFB1I1, TGS1, THRAP3, THUMPD3, THYN1, TIMM10, TIMM13, TIMM8B, TK1, TKT, TLN1, TM4SF1, TMBIM4, TMBIM6, TMCO1, TMED1, TMED4, TMED9, TMEM120A, TMEM126A, TMEM14A, TMEM14C, TMEM165, TMEM183A, TMEM208, TMEM219, TMEM256, TMEM258, TMEM263, TMEM50B, TMEM98, TMOD3, TMX4, TNC, TOMM22, TOX4, TPI1, TPM1, TPM2, TPRKB, TRAPPC1, TRIP11, TRIP12, TRIR, TRMT10C, TSG101, TSLIG3A, TSPO, TTC1, TTC3, TUBA1B, TUBGCP2, TUFM, TWF2, TXN, TXN2, TXNDC17, TXNDC9, TXNL1, TXNL4A, U2AF1, U2SURP, UACA, UBA52, UBE2A, UBE2D2, UBE2E3, UBE2V2, UBXN1, UBXN4, UCHL1, UFC1, UFD1, UFL1, UFM1, UGP2, UQCR11, UQCRC1, UQCRFS1, UQCRQ, USO1, USP14, USP16, USP22, USP48, USP8, UTP11, UTP23, UTRN, UXT, VAMP5, VAT1, VBP1, VCL, VCP, VDAC1, VDAC2, VDAC3, VEGFC, VIM, VIRMA, VMP1, VPS13C, VPS25, VPS26A, VPS29, VPS35, VTI1B, WDR1, WDR46, XPO1, XRCC5, XRN1, XRN2, YBEY, YBX1, YTHDC1, YWHAB, YWHAE, YY1, ZBTB38, ZC3H15, ZDHHC4, ZFC3H1, ZFR, ZMAT2, ZNF106, ZNF292, ZNF326, ZNF593, ZNF638, ZNRD2, ZRANB2, ZYX

Column: mmc5.xlsx-species_common_genes-CRIP1
Genes (69): BHLHE40, BRI3, CCND2, CD14, CD53, CD9, CDC42, CKB, COL1A1, COL5A1, CRISPLD2, CSRP2, CTSH, DPT, EEF1G, FBLN2, FCER1G, FMOD, FXYD6, GEM, GNB1, GNG10, GPX1, GSR, H3-5, HES1, HNRNPL, HYPK, IER3, IFI30, IFRD1, JUND, KLF10, LAMP1, LAPTM5, LUM, METRNL, NDUFA7, NENF, NME2, NPTN, NTN1, OGN, PELI1, PLXDC2, POFUT2, PPP2CA, PRRX2, PTMS, RAMP2, S100A4, S100A8, SEC11C, SGK1, SIK1, SLC29A1, SLC39A1, SPARC, SPP1, TIMM23B, TIPARP, TPRG1L, TXNDC5, TYROBP, UBALD2, UBE2L5, UCP2, VAMP8, WDR83OS

Column: mmc5.xlsx-species_common_genes-ABI3BP
Genes (23): AEBP1, ATP5MC2, EEF2, GNAS, H2AZ1, IGFBP5, IGFBP7, MORF4L1, OST4, PCOLCE, PLAC9, PLPP3, PNRC1, RPL23A, RPL30, RPL36A, RPS12, RPS16, SELENOW, SERPINF1, SERPING1, UBC, UBE2D3

Column: mmc6.xlsx-Primer_sequences-Target
Genes (7): CD34, CD44, GAPDH, ITGB1, NT5E, PTPRC, THY1
